Paper: PMC11141296
Gene lists read by software from the paper's tables and supplementary files (Rummagene). Names were converted to human gene symbols, whatever the organism studied; row order is not kept.

Column: supplementary_table_s3_bbae260.xlsx-Sig_DEGs_of_Died_Alive-gene
Genes (38): CAPS CAPSL CEACAM6 CFAP144 CFAP276 CFAP90 CIMAP3 CIMIP1 COL1A1 DNAAF1 DYNLRB2 ECRG4 GSTA1 HOATZ HOPX KRT19 KRT7 LRRIQ1 MDK MS4A8 NAPSA PIERCE1 RSPH1 S100A2 SCGB1A1 SCGB3A1 SCGB3A2 SFTA2 SFTPA1 SFTPA2 SLPI SNTN SPMIP6 TM4SF1 TMEM190 TPPP3 TSPAN1 ZMYND10

Column: supplementary_table_s3_bbae260.xlsx-Sig_DEGs_of_Mutated_Wild-gene
Genes (44): AGR3 AK1 APOE C11orf96 C16orf89 C1QB C4BPA CCL18 CCL5 CD52 CTSH CXCL17 CXCR4 CYB5A EGR1 ELF3 HOPX LGALS1 MGST1 MUC1 NAPSA NPC2 PIGR RGS1 RNASE1 S100A4 SCGB3A1 SCGB3A2 SERPINA1 SFTA2 SFTPA1 SFTPA2 SFTPB SFTPC SFTPD SLC34A2 SLPI SRGN STMN1 TCIM TFPI TYROBP VIM WFDC2

Column: supplementary_table_s3_bbae260.xlsx-Sig_DEGs_of_BRCA_Subtypes-gene
Genes (95): AFDN ANXA1 APOE ATG5 AZGP1 BMPR1B BUB3 C6orf15 CALD1 CAV1 CCDC117 CD24 CD74 CENPW CHI3L1 COPS9 COTL1 COX6C CRABP1 CRISP3 CRYAB CST3 CTSC CXCL13 DCPH1 DHRS2 DNAJC12 ELP2 FABP7 FDCSP FSIP1 GDAP1 GJA1 GSTM3 H2AJ HLA-A HLA-B HLA-DPA1 HLA-DPB1 HLA-DRA HLA-DRB1 IDH2 IFI27 IGFBP7 IL6ST KLK6 KRT14 KRT15 KRT16 KRT5 KRT6B LDHB LGALS3BP MAGED2 MFGE8 MGP MMP7 MRPS30 MTRES1 MUCL1 NFIB NHERF1 NPY1R PHGR1 PIP PKM RARRES1 RPS27A S100A2 S100A4 S100A8 S100A9 SAA1 SAA2 SCGB1D2 SCGB2A1 SCGB2A2 SERPINE2 SFRP1 SLC39A6 STARD10 STC2 TAGLN TFPI2 TMEM123 TMEM150C TNFRSF11B TRH TSPAN13 UCHL1 UGCG VIM VPS37A YBX1 ZNF703
